Paper: PMC4882509
Source: Rummagene, which extracts columns of genes from supplementary tables. Genes are given as human symbols even where the study used another organism, and not in the table's order.

Column: srep26827.nxml--Pathway_Function
Caption: and 96 h post-transfection and processed for the gene expression analysis as described previously13 (**Table 1**)  Gene expression profiling in Hepatoma cell lines transfected with HEV Rluc and HEV Rluc GAA RNAHepG2/C3AHEV RlucPRRsIFIH1TLR3InterferonsIFNB1IFNW1Interferon regulatory factors (IRFs)IRF3IRF7IRF9Interferon stimulated genes (ISGs)ISG20EIF2AK2/PKRGBP1IFI27IFIT1/ISG56IFIT2/ISG54MX1MX2OAS1RSAD2/ViperinSOCS1STAT1STAT2STAT3B2MTNFSF10/TRAIL
Genes (18): OAS1, IRF3, GBP1, STAT1, MX1, IFIH1, IFNW1, IRF7, STAT3, MX2, ISG20, TLR3, SOCS1, B2M, IFI27, STAT2, IRF9, IFNB1
